Gene lists read by software from the paper's tables and supplementary files (Rummagene). Names were converted to human gene symbols, whatever the organism studied; row order is not kept.

Genes (44): ADGRG1, AIFM1, CALCA, CCL19, CCL2, CCL20, CCL25, CCL3, CCL4, CCL7, CD40, CDCP1, CXCL10, CXCL11, CXCL8, CXCL9, ENAH, FGF21, FGF23, FGR, FOSB, HAVCR1, IL10, IL17C, IL18, IL6, KIR3DL1, LHB, MVK, NBN, NCF2, NOS3, NPPC, NUCB2, OSM, PGF, PTN, PXN, RASSF2, S100A12, TNF, TNFRSF9, TNNI3, TOP2B
Column: ART-78-2124-s001.docx-0-Dependent_variable

Paper: PMC13619090
